Paper: PMC9822106 (part 60 of 178)
Source: Rummagene, which extracts columns of genes from supplementary tables. Genes are given as human symbols even where the study used another organism, and not in the table's order.

Column: pcbi.1010761.s009.xlsx-Epi_GEMs-V316
Genes (42): SMARCA2, TRMT6, PRSS27, RND1, FSTL1, TUT7, ZNF319, GNG8, THAP2, CDK10, BHLHE40, TMEM131, BFSP2, RBP7, PHLDA2, USP21, H1-2, JOSD1, MICU2, ASNSD1, CST6, PPFIBP1, SLF2, ATF1, SACM1L, EFR3A, DSC2, NXF1, TOX2, ATG13, NIBAN2, DNMT3A, PXDN, TPPP3, RPL7, DNAJB1, GZF1, GNA15, PSEN1, TLR6, NFKBIA, NEU1

Column: pcbi.1010761.s009.xlsx-Epi_GEMs-V317
Genes (48): TTC22, SNX13, DCUN1D1, GMPR, MPRIP, LRRC58, KDM6B, EPB41L3, CYP4V2, JUP, RRN3, INPP4A, PDCD1, NIN, CUL4A, NBL1, TLR6, LMTK3, FDCSP, CATSPERG, PMAIP1, ZDHHC6, MSR1, MAPKAPK2, TSC22D2, CXADR, TBC1D9, B3GNT5, ASNSD1, TMF1, DLG1, EML3, ARL4A, CD34, TCN2, ST3GAL1, SOCS3, DDX19A, NR2F2, AKAP8L, BBC3, LGALS3BP, EPCAM, RNF130, H2AZ1, ITFG2, SPINT2, PCYT1A

Column: pcbi.1010761.s009.xlsx-Epi_GEMs-V318
Genes (45): MKLN1, DLL4, PSMA6, PGAP6, AUTS2, PPIF, TRIB1, MARCKSL1, AURKB, NR1D2, RASSF7, SQLE, XPA, CLASP1, THEM4, MAP3K7, NCOA7, SLC16A13, AGO2, GFOD1, NBPF9, KIDINS220, JADE2, KRT15, VCL, PRKRIP1, MAST4, ZNF644, RAB21, DICER1, ACOT4, SLAMF6, STAT2, CCN1, STXBP2, CAV1, RHOV, DUSP14, MYH11, CKAP4, GNG11, UGDH, DDIT4, FBRSL1, COL3A1

Column: pcbi.1010761.s009.xlsx-Epi_GEMs-V319
Genes (48): NOTCH3, BAG3, LTB, PTPN12, SESN2, SLPI, SPINK5, HSPA1B, BROX, MT1G, ZNF284, GOLGB1, AOPEP, ZDHHC1, SUCO, NNMT, ASB1, RNF44, RAB27B, ABHD3, BAZ2B, THUMPD1, F2R, SMAD3, CHKB, ZNF484, TPM2, SLC25A36, GMPR, SUPT6H, VSIG1, AMPD2, AP1S3, RAB21, ENDOV, NUP107, ANKRD36B, MSRB1, UBA1, SAMD9, EPB41L3, C1GALT1, IFIT5, PARP10, TOB1, MYL2, ESF1, ACAD8

Column: pcbi.1010761.s009.xlsx-Epi_GEMs-V320
Genes (43): C19orf38, CATSPER1, PRRC2B, ODAD3, RAF1, TMED5, SLC25A37, PRPS1, CRABP2, CCR6, ICA1L, HP, SOX2, IL4R, MAP3K7CL, MMP12, SMAD3, GJB6, ZBED5, TAOK1, ZNF787, MTREX, NBPF9, NCOA3, SCEL, TNIK, TCOF1, CDS2, H1-0, CTBP1, GTF2H2, DUSP5, STMN1, RBM12, FRMD4B, CPD, GATAD2A, ZNF880, DYNC1LI2, R3HDM2, SYP, HILPDA, UBXN7

Column: pcbi.1010761.s009.xlsx-Epi_GEMs-V321
Genes (43): INTS4, NPEPPS, C5orf22, KIDINS220, FDCSP, NPTN, ITFG1, URI1, NFATC2IP, PPP1R3D, FUOM, HFE, H1-2, TBPL1, TUBB6, RXRA, PSCA, RND3, HERC6, HIPK3, FBLN1, SRGAP2, RHOQ, XYLT2, ITFG2, GM2A, SIK3, SRRT, VPS41, VEGFA, S100A2, NTHL1, PLXNB2, ZNF282, UBQLN2, RBM15, EDN1, TMEM120B, CNFN, ZNF200, GNL3L, CLDN4, SCLT1

Column: pcbi.1010761.s009.xlsx-Epi_GEMs-V322
Genes (49): HMGB2, STMN3, CD96, PPP4R3B, DST, HTT, ATG2A, MAST4, CFL2, ZNF181, PFKFB4, S100A2, ZNF814, S100A6, ANKH, TIPARP, APOBEC3C, PDE4D, PLAC9, LYN, SELENON, OXR1, SH2D2A, NFIB, WDR6, WDR27, RAB12, CSF2, SMAGP, MAP3K11, STN1, MARCKS, CLEC4G, SLC20A1, CD68, TK1, PKN2, CTBP2, PRRC2A, RBM41, SLMAP, ZNF75A, MT1X, RAB29, ASF1A, NCOA3, MYLK, RNFT1, HSPG2

Column: pcbi.1010761.s009.xlsx-Epi_GEMs-V323
Genes (44): WAPL, PDLIM4, FBXO3, ZNF562, LFNG, TOM1, ZNRF2, MCAM, BACE2, CEACAM5, EEIG1, ZNF592, PLK2, CD9, ZNF688, BAG3, LST1, DMTF1, PLEKHF2, PDLIM5, SMNDC1, CDH13, DST, ASPM, PSMA6, NBPF20, STXBP5, ADAP2, PNP, TBC1D4, LPAR6, NPC1, RRM2, MAP3K11, GPA33, MSLN, ASNSD1, HACD1, IGFBP2, S100A13, LYN, PCDH1, DSP, NOTCH1

Column: pcbi.1010761.s009.xlsx-Epi_GEMs-V324
Genes (44): ID1, RGS9, RAB21, USP36, SLC22A15, ANGPTL4, CLDN4, NEU1, B3GNT5, RBMXL1, CLEC11A, CCPG1, SNAI2, CDCA7, CTSV, FHL1, FLOT2, TNFRSF9, SYNE2, SSBP2, DST, ARMC5, GSN, PRRT2, SPRR2A, EXOC4, PIEZO2, PRKACA, TNFRSF12A, XRN1, GPR18, AP2B1, TYK2, ASF1A, TMEM80, TRIB1, CNOT9, ETV1, SPINK5, FBXO34, BPIFB1, ESF1, LRRC8C, DENND6B

Column: pcbi.1010761.s009.xlsx-Epi_GEMs-V325
Genes (46): F13A1, LSM14B, ABHD3, ZNF14, ABHD2, SPRR3, HSPB1, TNFSF13B, HNMT, RAB4B, HPGDS, OLR1, PIK3CB, TOR1AIP2, HOPX, TOX2, ARHGEF26, IFI27, CHKB, CPA5, GSTA1, RIC3, ASAH1, TMF1, CDKN1A, ZNF524, H2AC20, ALG13, CKAP4, BRD10, CXCL11, ATXN3, GOLPH3, FYCO1, DDIT4, TMEM229B, RDH11, IL1RAP, C10orf95, SUZ12, METTL3, CNOT4, RBM10, NUP58, WARS1, HES1

Column: pcbi.1010761.s009.xlsx-Epi_GEMs-V326
Genes (45): INPP4B, KRT8, IRF2BP2, SPARC, HK2, RFWD3, SERPINF1, RUBCNL, CCPG1, TGFBR1, BNC2, URI1, SOCS7, DDIT4, LMCD1, LAG3, VPS37B, HLX, SNN, ZMYM5, TM4SF1, DYRK1A, PGGHG, INSIG1, C12orf75, HEXIM1, SESN3, PUS7L, WNT2, ISG20L2, COA6, TUG1, IL13RA1, IL10, F3, LIPH, PGF, BDP1, LAMB1, ZBTB44, B3GNT5, CCNG2, METRNL, SYNPO2, TSLIG3C

Column: pcbi.1010761.s009.xlsx-Epi_GEMs-V327
Genes (45): CXCL10, JAK2, FBLN5, CDK1, SLC5A3, BNIP3, POLH, APOL2, CCDC7, LDLR, IFI44L, MMP2, KCNN4, ATF1, AGTPBP1, WDR11, ARRDC3, SENP5, RASA2, ZDHHC6, PTHLH, CUL9, KLHL24, SMURF2, SMIM8, GPX3, MAST4, CBR4, ITM2A, SBNO1, MDM4, DNAJC5, SRF, EFR3A, PMEPA1, EPAS1, VCPIP1, ACOT7, HAUS2, IL7R, SUZ12, NCOA4, MPPE1, RBM26, MRPL1

Column: pcbi.1010761.s009.xlsx-Epi_GEMs-V328
Genes (47): JARID2, RNF169, FBN2, STX11, INPP5K, CLEC12A, H2BC21, FAM110A, RARRES2, ZNF573, EHMT2, USP24, RNF168, H2AC6, RTKN2, TLR2, ANGPTL4, CH25H, IRS2, TAF3, NAMPT, DUSP1, ABCD4, CDK12, CHD3, HBA1, NUP107, PTCRA, SLCO4A1, DSP, CREM, NEMP2, ZC3H8, ARHGAP27, GPR146, LMNA, PDGFRA, RAMP1, DTX3L, CDKN3, TUG1, LRRC7, ITFG1, MRI1, TMEM40, PRR7, ENPP4

Column: pcbi.1010761.s009.xlsx-Epi_GEMs-V329
Genes (44): DES, MEF2C, LTB, SERTAD3, ACSL4, PTCD3, BEX3, SPAG9, S100A7, DUSP22, FSCN1, PBX2, H4C8, SPINT2, NTRK2, ID1, IRF8, BOLA2B, FAM53C, TOP2B, P2RX7, ELK3, FBXO28, NECTIN4, MAST4, GALNT7, KLC1, PFN2, ETFDH, NNMT, KDM2A, USP7, ID3, PRPF18, MUC1, TBC1D15, KRT15, RANBP10, ZNF414, F8A3, SLC25A26, ACLY, C6orf136, TLE1

Column: pcbi.1010761.s009.xlsx-Epi_GEMs-V330
Genes (48): ZNF793, VSTM1, KDM2A, PANK3, LRRC58, CSF2RB, XPO1, NR2F2, COL6A2, AMN1, ZCCHC7, ZBTB35, CASC3, AKAP17A, IL4I1, IGFBP2, TCIM, MYLK, KLK8, NTHL1, INSR, SH2D3A, GADD45G, TMEM154, PCSK1N, ATG9B, SERAC1, MACC1, GNA15, TXNRD1, PSPC1, FSAF1, CYB5R1, SEC24A, ELK4, IL1R2, IPCEF1, GPCPD1, STK24, MRPL10, NBL1, CKM, ZNF407, TNK2, NRP2, KRT17, SLC2A4RG, TMEM267

Column: pcbi.1010761.s009.xlsx-Epi_GEMs-V331
Genes (47): PPP4R3B, ECHDC2, PTGS1, TNFRSF21, CUL4A, RGS2, TSC2, DEGS2, FBLN1, PLXDC1, TDRD9, ROBO4, IL11, TENT5A, UBE2G2, KIF21A, ITGAM, SPATA13, UAP1, KLC1, ZNF350, NUP214, HDAC7, PDLIM4, RC3H1, CRYAB, TLE4, OSBPL10, KLK5, AKAP7, ERP27, AKR1C3, BEX4, FEZ1, IRAK1, FABP5, TMEM181, EPM2AIP1, CNOT9, NXF1, ACTN1, SERINC5, BCL2A1, IL23A, TM7SF2, THAP7, XPNPEP3

Column: pcbi.1010761.s009.xlsx-Epi_GEMs-V332
Genes (43): NECTIN2, SYNE2, PKN2, ADARB1, PTGS2, PPP1R15B, CD81, ZC3H8, ZNG1E, PRKAR2B, COL10A1, JUNB, LRG1, ADM, MRPL38, CCDC57, GTF2B, LAMB3, ARRDC4, COL4A1, FTH1, CREB1, TIA1, CAVIN2, ORC4, MRPL1, TMUB2, HELLS, UBA7, BHLHE40, ITGB8, KRT19, ARL4C, KIF3A, TPCN2, POU3F1, MVD, MDM4, SLC25A26, CAV2, CAMK1D, BEX4, KCNMA1

Column: pcbi.1010761.s009.xlsx-Epi_GEMs-V333
Genes (43): C6orf132, SCO2, ST3GAL1, SLPI, CGAS, DBT, TLR8, MYD88, RNASE2, PMAIP1, RREB1, ZNF273, SLC2A1, NAAA, USP18, USE1, PLAT, ERO1A, WDR48, MPZL2, RAI14, DUSP6, NXPE3, MKNK2, PTGS1, RAP2C, C2orf76, RBM14, GJB6, DENND1B, TPD52, CCSAP, CTSS, G2E3, NT5C2, HEXD, PIKFYVE, LTF, SCN1B, ZFP91, P4HA1, TMPRSS2, MTMR4

Column: pcbi.1010761.s009.xlsx-Epi_GEMs-V334
Genes (45): ALDH3A1, PERP, NDRG2, TUBGCP2, ITGA2, ZNF277, FMO4, TBC1D15, CAVIN1, ZNF292, FBXO11, RRAD, AOPEP, RDH11, TCEAL9, H2BC5, ADAM17, XPO6, BEX2, GPR183, OPA1, NELL2, ENC1, IFI44L, MAP1LC3A, TGFBR1, MAPRE2, GTF2H2, CAV2, SAT1, ACRBP, WDR89, CD2, ARMCX3, MYL9, NSUN5, ZNF264, DHX40, SLC20A1, NOL9, CDA, TMEM127, IER3, EPHA4, MT1E

Column: pcbi.1010761.s009.xlsx-Epi_GEMs-V335
Genes (44): RAPGEF3, CEP295, SMAGP, DUS2, PPP1R14B, TOPORS, RESF1, PITX1, DPYSL2, GOLM2, ELMO1, CD302, CDS2, PDP1, JAZF1, KRT8, SIRT1, DEGS2, ZNF253, TMEM135, STMN3, PDLIM3, NPLOC4, DEFB1, ADAM17, ARL5B, CALHM2, ZNF292, ETV7, SSBP3, SYNJ2BP, ORC4, TAF13, JMY, TOM1, ZNF248, PCYT2, VCAM1, CDC42EP4, MIOS, TFE3, NECTIN2, SCAF4, TBC1D4

Column: pcbi.1010761.s009.xlsx-Epi_GEMs-V336
Genes (42): FGFBP1, ELK4, BLVRB, SHLD2, CLCA2, AZI2, MARCKSL1, POLL, CRIP2, ERN1, ABCG1, IL26, VPS9D1, RAPGEF1, CD68, CTSS, ZNF148, UCHL1, FCGR2A, HSPA2, CD300LB, SERTAD2, MAPDA, RTP4, CCND2, POLR3E, MICU2, KLF9, TMEM170A, IL12RB2, PTPRS, STXBP2, PNP, CTSO, ZCCHC8, FHL1, CACUL1, MACC1, OASL, TTF1, NINJ2, SRD5A3

Column: pcbi.1010761.s009.xlsx-Epi_GEMs-V337
Genes (41): NDRG1, ACTB, ZHX3, IER2, SNX13, PADI2, EHBP1L1, FOS, MSRB1, CRIM1, GK, PDE4DIP, TMEM80, MTREX, NDE1, KANSL1L, UBE2V1, CCL28, SF3B3, ARRDC3, BHLHE40, IL1RAP, FBXO32, GATD3, VEGFA, KIF20B, FAM91A1, EML2, CTSL, TCF4, C1GALT1, KLHDC1, ZNF638, STRBP, FHIP2A, KIF22, HUS1, POSTN, PIEZO1, CHERP, CRABP2

Column: pcbi.1010761.s009.xlsx-Epi_GEMs-V338
Genes (46): BTG1, SLC35A1, MAP3K12, DSC3, NAA30, DSG3, AGFG1, NUDT17, XPNPEP3, NQO1, SAMD9L, ITGB2, ZIK1, DPF2, PGAP1, TMF1, DLG1, SECTM1, TSPAN13, ST6GAL1, SFRP1, CXADR, PRRC2A, KDM1B, MAFB, KLF5, TTC32, PRR14, PRR5L, KRT13, TSHZ2, DOCK11, ASAH1, TNFAIP2, MICU2, COL15A1, TLE1, ATP2B1, ZNF677, LMBR1L, CSAD, TGFA, ZNF527, APOL2, PERP, AP5M1

Column: pcbi.1010761.s009.xlsx-Epi_GEMs-V339
Genes (43): HCAR2, CDKN2D, CCDC57, KDM5D, ZNF148, RB1, CLU, ATXN2L, ZNF703, URI1, TBC1D9, ZFR, HMGCS1, CCL20, BEST1, EVI5L, TBC1D4, KLK5, PTHLH, YBX3, SENP6, SMIM8, PKN2, TAPBPL, RBM26, CYB5R1, SLCO3A1, MAP3K8, GAPDH, SPTSSB, CXorf65, NDRG1, AKR1B10, RADX, ZG16B, AP5M1, ZMYND8, TCEAL9, CTSB, RNF19B, LGALS3BP, HIC2, ZNF688

Column: pcbi.1010761.s009.xlsx-Epi_GEMs-V340
Genes (46): RGS18, ABCD4, CLDN1, CBL, LY6D, ITGB8, FOSL2, AK5, BTN3A1, GTF2IRD2, USP18, CXCL1, PPM1A, ELP2, FUOM, ITGB6, TNFAIP6, HSPA1B, UFL1, MID1IP1, C1orf56, FKBP4, KRT5, HEPHL1, XBP1, NCF4, TRIM59, SLC7A6OS, UBR5, BRD3, MAP1LC3A, TOP2B, DLG1, HMG20A, SOCS1, RPS6KB1, RAD51B, APOBEC3C, YTHDF3, VPS13D, NCF1, L3MBTL3, OSGIN2, LTA4H, RBP1, RCSD1

Column: pcbi.1010761.s009.xlsx-Epi_GEMs-V341
Genes (46): RBM14, ACTA1, DNAJA4, NUP98, CPEB2, SGK1, TIGD1, CPEB3, CKM, VAMP1, BCAS4, WARS1, ATXN2, AUTS2, CALML3, FOS, SAMD4A, S100A14, ZNF426, ZFAND2A, TNNT1, LDLR, OSTM1, SNCG, DCUN1D1, MARCKSL1, FKBP4, S100A8, BORCS5, DENND2C, WDR11, SOCS1, SLC35A3, ZNF554, SMAD4, LOXL1, IER2, ALG13, VHL, ANKS3, IL4R, MPRIP, GK, PLEKHF2, TNRC6A, CCDC80

Column: pcbi.1010761.s009.xlsx-Epi_GEMs-V342
Genes (46): ZNF75D, P4HTM, ATP11A, CRYAB, ADM, VCAN, INTS1, SEC24D, FGR, S100A13, FBXL5, OAS2, CEP57, FBXO9, NOP9, UBE2V1, KCTD20, SUMO4, NECTIN4, NCF1, CLU, BIRC3, CCDC28A, IL1RAP, DHRS3, ADGRG1, PLAUR, ZNF799, ZNF212, SCPEP1, SELE, SUN1, WDFY2, TRIM14, AKAP8L, EHMT1, ZC2HC1C, LPAR6, TPD52, XYLT2, VEZF1, STXBP2, ZNF552, TCEAL9, NUMA1, BLVRB

Column: pcbi.1010761.s009.xlsx-Epi_GEMs-V343
Genes (44): ATF7IP, SCG5, GCA, CBR4, NGDN, CTSW, ZCCHC10, SLK, MRPL1, DIP2B, CRYAB, ZMYND8, S100P, LMO7, KRT80, RAB13, CREM, ARB2A, PRSS27, FTL, CD81, COL9A3, P4HA1, NUPR1, TECPR1, PHKG2, OSBPL10, SSBP2, TYMP, CSF2RB, CREB1, GLUL, SLF1, GNG8, UNC119, CXCL1, RASGEF1B, HOXB4, PXDN, PI4KB, BEX3, SLC5A3, ADAMTS9, PLEKHG3

Column: pcbi.1010761.s009.xlsx-Epi_GEMs-V344
Genes (43): KLF4, TIMP1, IL1R2, IER3, MAML3, SRD5A3, MAFF, PCBP3, TMEM245, IGF2, NPTN, GRIPAP1, EREG, AGO2, KRT18, CTTN, POMC, FAM217B, SLC25A53, CACNA2D3, NQO1, PLXNB2, NDRG1, LIPE, FBXO9, ZC3H12A, OXSR1, TOP2B, RIF1, EPG5, MIDN, ZNF707, DHX40, ACAP3, TMT1A, GNLY, CSRP2, STRBP, GSN, SDR16C5, UGDH, RALGDS, LYSMD3

Column: pcbi.1010761.s009.xlsx-Epi_GEMs-V345
Genes (47): IFIT5, RHBDF2, SESTD1, CCDC88A, FBXO34, ATG7, SYNE2, S100A16, UBE2S, ZNF550, SERINC5, NSUN5, PBX2, KRT8, EBI3, FSD1, PM20D2, ADAMTS9, MFAP2, CXCL16, GOLPH3, PGBD4, WHAMM, ZNF544, CXCL9, SLC25A45, NADK, DUSP4, LYPLAL1, RIF1, MPP1, PPP1R10, ZNF84, MBTPS1, NRAS, CACNA2D4, MID1IP1, RBM47, MMP1, ANKRD37, CSKMT, POLH, MMP14, TNFRSF21, HLX, PAPOLG, THAP7

Column: pcbi.1010761.s009.xlsx-Epi_GEMs-V346
Genes (48): SORT1, UNKL, SMIM43, DNAJB1, EEIG2, PHKG1, CXCL3, USP47, GNA15, MAP2K4, RAP1GDS1, ID3, SLF1, F8A1, UBE2Q1, BRCC3, NRDE2, KLHDC4, HSPA6, CDHR3, ASB8, BPGM, FRMD4B, ZNHIT6, LYRM7, CPPED1, ARHGAP26, MMP23B, SDC1, HERC5, PCLAF, GOLGB1, TCEAL9, ATP2B4, APOBEC3C, ZNF785, GLUL, ALG11, RIGI, AQP9, NUP210, TRIM46, XRCC4, NOL12, WWTR1, MIS18BP1, LAMB1, SLC25A37

Column: pcbi.1010761.s009.xlsx-Epi_GEMs-V347
Genes (47): ULK2, ST3GAL2, RNF14, SAP25, TNK2, JAG2, VWA5A, ELL2, ETV6, KRT8, C1orf21, SRD5A3, CPNE7, LAMB2, TXNIP, EID3, SPSB2, TRAPPC10, BLVRB, ASF1A, CLEC2D, MID1IP1, BCL2L1, LLGL2, CCL4, SARDH, HIVEP2, TMED5, CKB, UBE2C, ADARB1, ZCCHC10, TRIB1, CUX1, CLEC4C, LRRC15, NUFIP2, TUBB2A, SNAI2, SDCBP2, NUP107, ZBTB26, SEL1L, COL17A1, HYCC1, POU2F2, LGALS1

Column: pcbi.1010761.s009.xlsx-Epi_GEMs-V348
Genes (45): ZFAND4, TNFAIP2, PRSS22, ZNF546, PUM1, ZNF385A, SWAP70, CD209, TPM2, WWP1, TINAGL1, SCAMP1, ARMC8, ZFR, NPEPPS, ARK2N, BCL2, ELP2, KIAA1143, RHOBTB3, SOCS2, S100B, FAS, STRN, RXRA, RPL23A, VRK3, ACYP2, INPP5F, HPS4, PTMA, CDK1, TBCD, RPS29, PRSS8, CLCN7, ADAM12, NBPF11, LRIG2, SPTLC2, OXR1, TYW5, NSUN5, AKAP8L, PPFIA1

Column: pcbi.1010761.s009.xlsx-Epi_GEMs-V349
Genes (45): S100Z, TOB1, CKS2, SVIL, NR4A2, BTBD7, OXR1, TENT5A, ANK3, AHR, COXFA4L2, RANBP2, PDLIM4, SLC49A3, GPANK1, DPF2, TANGO6, PLAT, HTRA1, ARMC2, TSPAN4, DSC2, AP3M1, GBP5, PGD, SMIM14, GTF3C1, H4C3, CDK13, PTGIR, CTSK, LMOD3, SPINK6, CYP1B1, CRY1, SCPEP1, CCDC186, ZNF790, ABCA5, SPRR3, RUNX1, SLC25A36, SPEN, RNF44, JAKMIP1

Column: pcbi.1010761.s009.xlsx-Epi_GEMs-V350
Genes (48): GPX1, TRIB2, FGFBP3, ASF1A, EP300, EBLN2, DNAH1, CCL17, DBF4B, CXCL3, CDK10, TLR1, OLR1, ZNF251, JAK2, PROSER3, DLG1, NUFIP2, CARF, ATP2B4, ZFAND2A, ETV7, FOXO3, NEDD9, PUM1, SLC27A2, P4HA1, PALMD, GADD45A, TOR1AIP2, NRIP1, IER3, CEP57, MBOAT7, IL1RAP, MAPK11, QPCT, NPTN, TSLIG3C, PPP1R3B, ZNF701, DUSP28, TUBB2A, SPTBN1, ZNF841, HUWE1, LILRA5, WDR89

Column: pcbi.1010761.s009.xlsx-Epi_GEMs-V351
Genes (44): KIF1B, TMF1, SFRP1, ITPR1, PIK3R3, NUP50, GABARAP, PPP1R15B, PPTC7, PRRC2B, MXRA5, ATF5, PHKG1, BLVRB, TSC22D1, NRIP1, LTBP4, TFRC, SPHK1, SDR16C5, SERINC2, UBE2G2, ITGA6, ZBTB38, PGD, MX1, CYB561D2, RNF168, RAB13, FTH1, RNF138, ACP5, LAYN, CYB5R1, GAB1, ASRGL1, NTRK2, TENT4B, SNAI1, TCHP, APOL3, EFEMP1, SPINK5, TPD52

Column: pcbi.1010761.s009.xlsx-Epi_GEMs-V352
Genes (46): MSI2, RPS6KC1, PHTF2, UNC119, WDR89, NFKBIB, CEBPB, SMARCA2, TLE4, PCDH1, TMEM154, UNC13D, SERPINE1, CLASP1, SERINC5, SCN9A, HYAL2, OCLN, ANTXR2, SPAST, B4GALT1, GABARAPL1, MMP1, DYNC1LI2, NCOA6, ABCD4, CYBB, RBM12, RFESD, SH3YL1, FILIP1L, SCEL, KRT86, MTMR4, RNF168, SERPINI1, CKAP4, OSBPL7, SORD, EXOC3, FOSB, CTSZ, SLC4A7, MYO1F, NCOA7, EMP2

Column: pcbi.1010761.s009.xlsx-Epi_GEMs-V353
Genes (45): LRRC8B, OGT, SKI, COA6, CD40, GOLGA4, CDCA7, H1-0, UFL1, SLC9B1, CLEC4E, PCSK5, IRF2BP2, TK1, SORD, RCAN1, ARL17B, FCF1, ITGB4, P4HA2, TUBD1, KRT18, TMEM120A, GAS6, FBXO46, TMEM176A, HSPA1B, NIBAN2, WIPF2, OTUD5, ARK2C, ZNF280D, MARCKSL1, SLC2A4RG, DCUN1D1, NPPC, NUP50, IRF9, TVP23C, ALKBH6, FBRSL1, NLRC3, HSPH1, SNX9, CUL4B

Column: pcbi.1010761.s009.xlsx-Epi_GEMs-V354
Genes (48): AK9, RP9, CLDN10, SHC1, DPF3, FANCA, AKAP17A, CD74, GOLPH3, PRR14, SSH1, CDK6, PCNX1, USP22, KRT13, SELENOM, ARL8B, DAPL1, HELLS, ZNRF1, EFR3A, CLDN3, GBP5, PPIP5K2, A2ML1, AEBP1, RRAD, LYZ, ASXL1, AGAP6, ARHGAP27, MAN1C1, LRIF1, IDO1, DSE, PPIF, NBPF12, PKN2, AGGF1, FCAR, PLEKHM1, NUP107, RAB5B, HAUS2, ANGPT2, TMPRSS6, NSF, MALL

Column: pcbi.1010761.s009.xlsx-Epi_GEMs-V355
Genes (45): KIF21A, SWAP70, ARMH1, B3GNT5, CEBPD, ATAD2B, SMOX, H3-5, MIDN, URI1, ZNF439, IL6R, PHLDA2, GALNT6, CA5B, APC, EFNA1, CBR4, PPP4R3B, SMKR1, GAK, CNTRL, MAD2L1, EGLN1, RIN2, GBP3, CPSF2, CLDN14, LENG8, C2orf42, SPON2, PLXDC1, OTUD1, FAM221A, SLC24A1, TENT5A, H2AC6, RPL7, SOX9, TGFBR1, TUBA1A, CAV2, NECTIN2, ISG15, TOPORS

Column: pcbi.1010761.s009.xlsx-Epi_GEMs-V356
Genes (47): WDR82, ZNF862, RNF138, SOD2, NPRL3, ZNF319, SIK3, SLC25A30, METTL18, USP51, NPTN, ZNF236, RPS3, KLC1, LY96, SLC71A2, BTBD7, UBE2W, FBLN1, NCOA7, TAOK1, MCM3AP, KIF1B, FHIP2B, ATP13A2, CTDSPL2, TMEM91, C2orf68, VIRMA, ZBTB41, LIPA, CLDN15, RND3, NLRC4, RAF1, LACTB, TMEM40, SGMS2, WFDC2, IGFBP2, IFI27, SCLT1, IFITM10, LCORL, CYSRT1, APOL1, UBA1

Column: pcbi.1010761.s009.xlsx-Epi_GEMs-V357
Genes (45): LRP1, HSPA6, BRD3, U2AF1L4, CD74, SORBS2, KLHL21, ITFG1, DSG3, TNNC1, RECQL, STMN3, ARHGAP24, IL24, SDCBP2, ZNF16, HIPK2, STX16, IRF9, SLC25A24, TNNT1, ZNF688, SPHK1, RAB39B, UQCC5, DUSP14, STK24, TBX1, SBK1, KIF22, APOBEC3C, CTSZ, SBNO1, CDC20, HOOK3, CFP, COLGALT2, KIAA1143, DSC2, SNAI2, IFIT3, WASHC1, STK39, ENDOV, SMARCC2

Column: pcbi.1010761.s009.xlsx-Epi_GEMs-V358
Genes (45): SMIM14, SYT5, ABHD2, TMPRSS11A, CEP135, LSR, HACD4, RAB9A, ETS2, CNOT9, MX1, CDC42EP4, APOC1, CD93, MRPS31, WDFY3, PMP22, CNN3, AP5M1, MCTP1, MED17, AXIN1, CKS2, CMPK2, CFAP20, CKB, MYD88, EGR2, POFUT4, NBPF10, ZNF644, SEC23IP, UGDH, KIDINS220, KCNMA1, B3GNT5, RAB13, CMTM4, SLC38A10, EPC2, ACSS2, LAMB3, ZSWIM6, ABR, SOX4

Column: pcbi.1010761.s009.xlsx-Epi_GEMs-V359
Genes (44): KRT16, SLCO4A1, H2BC5, CAMKK2, LENG1, OLFM2, B4GALT1, LPCAT2, APMAP, KCTD18, ADAMDEC1, CEMIP2, C19orf33, RPRD1A, BPGM, SLC9A8, GRAP2, HEXD, LYPLAL1, ZNF765, KMT2C, JUNB, ERN1, ZNF117, GOLGB1, ATXN1L, MKNK1, ESF1, TBCCD1, PLEKHF2, VAV3, IDO1, TAF1A, SP3, TAF1, TMPRSS11A, YTHDF3, F13A1, TMEM40, NCOA7, NDRG1, RNF43, RDH10, ZNF385A

Column: pcbi.1010761.s009.xlsx-Epi_GEMs-V360
Genes (44): JDP2, FANK1, FYRD1, LMO2, NDE1, VEGFA, RPS6KA4, BNIP3L, GDPD1, ICA1, EFHC1, ZMYND8, SLC25A36, TIFA, WDR5B, TMEM106A, DEFB1, POGZ, ANKZF1, ITFG1, H4C3, NAB1, ZDHHC20, GOLPH3, METTL17, MTSS1, BRD3, FSAF1, ZNF347, RBM22, FOXK2, CLCN5, DLG1, HPGD, MOAP1, MARK2, ITPRID2, HGS, S100A6, USP11, IFI44, RNF144B, ALDOC, CCR6

Column: pcbi.1010761.s009.xlsx-Epi_GEMs-V361
Genes (46): RAMP1, INPP5F, ITM2A, HNMT, SFT2D2, MIS18BP1, TNFRSF12A, CREB5, CTBP2, SERPINB2, NAMPT, TLR4, MCRIP2, RASSF7, MCEMP1, CD68, ZFP14, SERINC2, RPRD1A, MGST2, ARK2C, RANBP10, RRM2, CST3, SOX4, SCT, H1-3, TUBB6, ECM1, SUMO4, FSCN1, ATP6V0A1, H4C8, MTMR12, RUNX1, DGCR2, GMCL1, RMND5A, USP28, CRTC1, MBD2, SETX, CLCA4, TLE3, AGO1, FBXO28

Column: pcbi.1010761.s009.xlsx-Epi_GEMs-V362
Genes (46): MTM1, PPP6R2, CDK5RAP1, FBXO21, RALGDS, SELENOP, PPP1R35, MSI2, CCPG1, MRPL10, ZNF830, SOCS1, ST3GAL1, ABCA5, TGFA, ERRFI1, SETX, ACSL4, OCLN, CFL2, ATP1B1, EPS8, KDM3B, ZDHHC2, GIMAP7, ATF5, TMEM229B, ELP2, CHRNB1, DSC3, ABCC1, IFRD1, ZFP91, KANSL1L, UBA7, LILRA2, GABARAPL1, NR1D2, TYMP, RHOU, HOXB4, UXS1, ANKH, SPINT2, GAS7, STRN4

Column: pcbi.1010761.s009.xlsx-Epi_GEMs-V363
Genes (48): SMIM5, AREG, SOX2, RIN2, SPTLC2, GEM, IFI44L, FBRS, AQP1, MSRB1, ZNF451, FAM53B, ZBED6, MAD2L1, ADNP, SGSM3, NRIP1, CXCL5, HK2, MT2A, SGK3, GOLPH3, L3MBTL4, CHCHD6, AP3M2, C1orf56, ITGB8, ADM, CKB, FUOM, NDOR1, ABLIM1, TCIM, AGMAT, MDK, FKBP11, AGPAT3, UNK, SOAT1, C15orf40, LYAR, TGFBR3, MACIR, CALML3, TECPR1, TCF20, DUSP22, ARHGAP26

Column: pcbi.1010761.s009.xlsx-Epi_GEMs-V364
Genes (49): CPQ, INPP4B, S100A2, BICDL1, RNF146, EHF, KLK10, PCDH1, AZI2, EXTL3, KLF5, IGFBP4, DES, AP1G2, EXOSC6, COL6A1, USP24, SBNO1, IVNS1ABP, BPGM, WDR54, NCALD, TP53INP2, TMEM170A, CKB, CDC20, CDKN1C, ATP2B4, BNIP3, ATXN1, MIA3, COL6A2, PSPC1, ZNF236, IRS2, OAS3, DMAC2L, KANSL1, BRD10, RPA4, BCAM, ZNF468, NFKBIA, MBOAT1, RAB31, SS18L1, BCL11A, P4HA2, ARL4C

Column: pcbi.1010761.s009.xlsx-Epi_GEMs-V365
Genes (42): LGMN, SPIN4, ZNF101, ZBTB16, H3C10, FKBP4, NFIB, NUSAP1, ECM1, PXDN, HAUS3, H2BC5, CFB, BNIP3L, DPYD, BBS2, VEZF1, CIMIP2B, ANXA3, RAB3GAP2, SBF1, ITCH, KBTBD2, ADPRH, COQ7, KIF2A, BEX3, LYSMD3, PALM, FBXO34, RIF1, KIF21A, NAIF1, H2AC25, JUNB, DHX30, HIPK1, ACYP2, DSC2, CCN1, ARL4A, DUSP2

Column: pcbi.1010761.s009.xlsx-Epi_GEMs-V366
Genes (43): CCDC82, CALML3, PPP1R15B, PNPLA8, ISG20L2, PLPP5, KLF11, MTSS1, CCDC28A, ZSWIM4, NUP50, NRDE2, KRIT1, ENO2, GLE1, SPOCK2, EEIG1, H1-2, CLCA4, BTG1, LCOR, CPEB4, ID2, KHDC4, LY6D, FOS, ADM5, ZNF280B, DMXL2, ASB1, RPS3, SNX20, ETV7, RAB9A, SLF2, PDE7A, SP2, MDK, ANKRD35, SERPINB8, KYNU, NOTCH2, ACP5

Column: pcbi.1010761.s009.xlsx-Epi_GEMs-V367
Genes (42): SLC35E2B, WWP1, NUPR1, ATAD2, FCGR2A, ZNF577, RASA4, DENND2C, GALNT6, AHI1, BIRC5, TBK1, COL3A1, OVOL1, CAPRIN2, HSPA6, CSKMT, TTYH3, ITGB8, DGCR2, STN1, LACTB, GNB4, SEL1L3, ATP2B1, ZCCHC10, TNFRSF25, AURKB, PLK1, SYCE1L, TRMT6, ATP11B, ECHDC2, GADD45A, ATG2A, LTO1, CXADR, MIA3, MYL9, FEZ1, CEPT1, SAP25

Column: pcbi.1010761.s009.xlsx-Epi_GEMs-V368
Genes (48): MFGE8, SUZ12, ZNF879, MLLT3, SPRTN, PDE7B, C2CD5, IER2, UBASH3A, COL4A2, TTYH3, CNOT4, ARIH1, DGCR2, IDO1, ZDHHC2, JUN, FBN1, CD209, CDC20, ADNP2, LY6K, DAPL1, MCM7, FYRD1, CXCL2, USP22, PTGS1, C15orf40, ITGB4, TMEM33, CAMK1, TMIGD2, CCDC186, SPHK1, TRPS1, MEGF9, DUSP6, TSPAN13, CENPW, TMEM106B, SDR42E2, TUT7, ZNF747, GTF2B, ELK4, XCL1, LRP1

Column: pcbi.1010761.s009.xlsx-Epi_GEMs-V369
Genes (44): IL18R1, AMPD2, INTS1, TUG1, IGSF8, SPI1, TMEM33, PAK1, ECE1, CEBPD, RASGRP4, FAM199X, GCHFR, CCDC88B, ZSWIM1, GCLM, ATXN2L, USP22, THUMPD1, TRMT10C, TAB2, IER5L, ASPSCR1, GTF2B, TAF1A, TRIM58, LRRK2, SLK, TMEM143, FBXL5, SPAST, RAPGEF6, NEU1, SGMS1, CSTA, RFNG, RPS6KA4, FSAF1, SERPINB3, CYBRD1, ATF3, FAM13A, DDIT4, HP

Column: pcbi.1010761.s009.xlsx-Epi_GEMs-V370
Genes (47): SLC2A4RG, TOPORS, PYHIN1, ANKAR, IFITM1, SRPX, SH3BGRL2, MSLN, LYL1, DCLRE1C, SLC12A6, DUSP1, MFGE8, LILRA6, PLAAT2, OAS3, DUSP5, YY1AP1, ZDHHC1, FGF7, PCSK1N, ERRFI1, PLK1, MAP3K5, MT1G, METRNL, ESF1, GPAT3, FEM1B, SFRP1, SOX9, VWA5A, SLC25A26, RBM26, LIN7A, WDR54, HACD4, TKTL1, FURIN, IKBKB, STK24, CHI3L2, EGFL7, SELP, SNAI2, RAPGEF6, RIC8B

Column: pcbi.1010761.s009.xlsx-Epi_GEMs-V371
Genes (48): JAG2, MAP7D3, FBXO9, ZC3H10, CCL11, NSUN5, DDIT3, CAVIN1, AURKB, CA9, KRT16, ZC3H8, BICRAL, TNFRSF12A, NUMA1, SCGB1A1, SLC39A8, ADAM17, ZFP14, KLHL24, MKNK2, IL6, RIGI, SPINK5, STRN3, APP, TSC22D1, METAP1D, GZMB, LENG1, AGER, PAK1, SHISAL2A, ZNF292, MB, RHOQ, OTULIN, EPB41, MATN3, OAS2, DUSP23, CDK11A, RPRD1A, SMAGP, GSAP, MAN1A1, CCN1, ZNF638

Column: pcbi.1010761.s009.xlsx-Epi_GEMs-V372
Genes (46): PHKG2, INPP4B, TMEM33, SMNDC1, CD79A, ZC3H12A, COL9A3, CXCL14, ZNF43, GSTP1, SH2B3, ZNHIT6, BLTP2, TAOK2, CD81, THBS1, DGKE, HSPA2, GSDMB, DNAJB4, TMEM45A, DTX3L, MSI2, NCOA7, NR2F2, AP1G1, DXO, TASOR2, IRF2BP2, HBB, NOL10, SAA1, CDK10, SOX2, ZNF266, CD40, ITGA5, APMAP, LCOR, AHR, CC2D1A, DOCK9, RBM14, ARAP1, NPDC1, HAL

Column: pcbi.1010761.s009.xlsx-Epi_GEMs-V373
Genes (45): SSBP3, MSLN, ACOX1, EDNRB, ID4, MAOB, CDA, CDH23, SLMAP, TYK2, KLRC2, ATXN7, ATP8A1, LYPD3, GOLGB1, UNK, PPP6R1, VPS37B, DHX30, UBE2S, KREMEN2, TLK1, CCDC136, DIS3, SCAF4, SLC35E2B, ADGRF1, RAB31, PLAT, TUBB4B, GPX2, OCLN, APMAP, RRAS2, NT5C2, AP4S1, RC3H1, PLXNB2, IRF2BP2, NEU3, PPM1K, LEPR, RPA1, MLKL, FGL2

Column: pcbi.1010761.s009.xlsx-Epi_GEMs-V374
Genes (43): PACS1, TMCC3, CCN1, SERPINH1, ZNF296, PRCP, STIM2, CKLF, N4BP1, COL4A2, CCL8, CCDC91, CEP120, NPRL3, SLC12A6, DOCK5, ARSA, KLF16, KLF10, KIF13B, RNF19B, DAAM1, STX16, PIK3C2B, NIN, SIRPB1, PILRB, AQP3, ARID1A, ZFAND2A, MMP14, RNF122, BTG1, RAI14, SOX4, IER3, ZNF100, FBLN7, NEK9, CAMK2D, TBC1D14, FBXO21, TUBA1B

Column: pcbi.1010761.s009.xlsx-Epi_GEMs-V375
Genes (42): B4GALT5, NBL1, ATAD2, FST, SLC25A37, MAST4, MCM5, ELF4, SLC23A2, ARAP2, TBC1D15, RHOU, ADAP1, KIR2DL4, QPCT, GMCL1, RAB21, TRIM13, FEM1A, KLHL15, DYNC1LI2, TNFRSF18, CHD3, C6orf132, ZNF275, TMEM41B, CLCN5, REL, HSPG2, CHST2, TFRC, KLF10, NFATC2IP, GJA1, CNN3, CTSC, ASS1, ANGPT2, HSPB1, GZMH, PEX6, PCNA

Column: pcbi.1010761.s009.xlsx-Epi_GEMs-V376
Genes (50): PDPN, NOL4L, ZNF626, CSAD, GADD45B, IFITM1, NACA2, AKAP8L, PPP1R10, SOAT1, RALGAPA2, GLUL, EPCAM, DTX3, ATOSA, DAPL1, PCID2, ERRFI1, TNK2, HELZ, FCSK, DUSP18, FBXL3, TSPYL4, LYAR, LAYN, TENT5C, CDKN2D, TMEM127, GTF2IRD2, MUC4, LAMC2, ARMCX4, DSC3, RNF141, ECE1, ASCC3, CSKMT, GPM6B, BAG3, SYNGR1, HSPA2, ZNFX1, PPM1N, PER1, CCL28, ZNF385A, SGSM3, CYB5R1, ATP6V1A

Column: pcbi.1010761.s009.xlsx-Epi_GEMs-V377
Genes (49): ADPRH, SBNO2, TYMS, LRRC58, PHACTR1, SQLE, NUMA1, KRT18, PRSS8, RAB1B, GOLM2, ZKSCAN1, STAG1, CD70, ITGB4, ARSA, MT1F, TPPP3, NVL, ELF3, ABCG1, BASP1, RASSF3, PRCD, COL8A1, DYNLT2, SPATA20, NAMPT, PRKCQ, CHRNB1, CHD8, SENP6, PSCA, SNCG, CRABP2, RPL23A, FOSL2, BLVRB, TBCD, PCGF3, HERC6, MFGE8, MBOAT7, CMC1, HECA, MAP3K14, GEM, STC2, MBOAT1

Column: pcbi.1010761.s009.xlsx-Epi_GEMs-V378
Genes (47): FOSB, SMARCA2, BOLA2B, ZNHIT6, COL4A2, UPF3B, CACNB1, DDX60L, PLEKHH2, RTKN2, RAB8B, MT1G, FRAT2, LENG1, GPNMB, EPCAM, NKD2, TMCC3, PDE4DIP, LIPA, TMPRSS11D, TRMT13, CNOT6, VPS13B, PURA, CADM1, LYAR, CYB561D1, CD55, PUM2, ARIH1, RAPGEF6, PPIC, VPS37B, NEK7, XYLT2, IFRD1, STYX, TRIP12, SETD7, RAB1B, ARHGAP27, FST, ARAP2, PTGDR, SOX4, ITGB6

Column: pcbi.1010761.s009.xlsx-Epi_GEMs-V379
Genes (42): PPM1K, ARMC8, FGFBP1, MYO15B, CDK19, TSPAN13, LYPD3, TMEM209, ASGR2, CCNL2, LMTK3, CD1E, ZNF563, FANK1, YJU2B, ELL2, EXOSC6, GAB1, ARK2N, IGF2R, HELZ2, MT1X, LDLRAP1, LDLR, FILIP1, BIRC3, ARHGAP1, PPM1A, CADM1, PACSIN1, PHKG2, NBPF3, TSPAN1, CNPPD1, MYADM, NFKB1, XPA, GADD45A, NUP43, BAG3, CD1A, MAP4K5

Column: pcbi.1010761.s009.xlsx-Epi_GEMs-V380
Genes (45): FCGBP, MAP3K5, CKB, KLF2, CA11, NMT2, ZNF502, ARL17A, USP9X, GFOD1, EHMT1, IKBKB, ATXN2L, ABCD4, KRT6B, DNAJB1, FLT1, EPHA2, SHPRH, PLOD2, PAK1, AKAP12, SPAG9, CEP57, FEM1B, MAPKAPK2, MPZ, RNF170, HACE1, TAF13, MMGT1, OTUD1, MMD, PXDN, CRYZL1, ZNF432, CD59, DNMT3A, TNFRSF18, NACA2, ANXA1, MRPL10, IFI27, TFRC, PSPC1

Column: pcbi.1010761.s009.xlsx-Epi_GEMs-V381
Genes (44): SLC43A1, CXCL3, CCNB2, IER5L, PRDM1, ABCA7, TPM1, YPEL2, CEP57, GNG2, CPSF2, ABHD5, PKN2, NKAPD1, SPRTN, CCDC126, ISG20, RAB9A, ITPRID2, DUSP5, DAPK2, SMOX, ITGAM, CD96, ITGA5, BCL6, ABHD13, IL1A, PDE7A, WDR26, MMP7, CYB5R1, TRIOBP, GLYR1, HNMT, S100A11, ZNF770, CD83, BEX4, FOXJ3, HEATR1, APOBEC3C, SPARC, FAM43A

Column: pcbi.1010761.s009.xlsx-Epi_GEMs-V382
Genes (47): UGCG, TTC12, CCNK, ATF3, HACD4, CCND1, TMEM33, KRT15, BCL2L1, MIDEAS, EPM2AIP1, TSPAN5, CCDC141, CLDN1, LDLR, FLCN, MKNK2, TAS2R14, C3AR1, ZNF880, PPM1K, VPS13D, KRIT1, JOSD1, RNF39, ZNFX1, BTBD9, ITGA5, ZFC3H1, SRGAP3, RIT1, SCAMP1, AHCYL2, TAPBPL, SMPD1, CAV2, UBA1, ZBTB11, CEP290, CXCL10, GATAD2A, SLC2A1, MPEG1, DHX8, ABL2, FRMD8, PEX39

Column: pcbi.1010761.s009.xlsx-Epi_GEMs-V383
Genes (45): NGLY1, RPS6KA5, S1PR5, TOP2B, CKB, NCALD, SERPINB4, KCNJ2, XPNPEP3, SPAG9, JUN, EXOC3, NCF2, YTHDF3, ITPRID2, HSPA2, ITM2C, TCOF1, ZNF16, GPD2, TMEM107, YBEY, ADAMTS4, CTTN, RNF122, RTP4, PKIG, KLHL27, TM4SF1, NOL10, CCDC146, CAV1, BCL6, CCNL2, MIDN, ATP6V1B2, DNAJB4, TMEM33, ISG15, SP3, RASSF7, LPAR2, WFDC2, ERMP1, RASD1

Column: pcbi.1010761.s009.xlsx-Epi_GEMs-V384
Genes (49): GON4L, TXN, KDM3A, TMEM143, PDLIM5, IFITM1, TOR1AIP1, NEDD1, PCID2, ATAD2, USP7, EXOC3, GK, GLE1, NOL10, E2F3, SYMPK, TSC22D2, B3GNT2, CFL2, PATJ, SUMO4, USE1, FBXL3, HACE1, PMAIP1, TET2, HSPA1A, RFX5, FUOM, SERPINB3, GCNT4, HEPHL1, CYB561D2, OXR1, ZNF264, GRK3, KPNA2, KYNU, BEST1, FBXO21, CSRP2, OMA1, USP28, SLC25A36, TIAM1, SLC49A3, TOM1, PKIB

Column: pcbi.1010761.s009.xlsx-Epi_GEMs-V385
Genes (47): NR4A1, EXOC8, RIF1, TRAF3, SUPT20H, KPNA2, KRT23, UGDH, TOX, LPIN2, MCF2L2, TNKS2, APOBEC3G, ID3, C19orf47, CSTB, CREM, VCL, CREB1, SEMA6A, USP9X, LDLRAP1, GATA3, CREB3L2, ID1, SPTBN1, DPYSL2, RBM12, KRI1, NADK, GMCL1, MAN2A1, A2M, MTRFR, HIGD1B, RAB1B, ZNF839, STARD3, PHLDA1, DRC8, TLK1, NUDT16, CENPM, FOXO3, MFGE8, SOCS3, FABP4

Column: pcbi.1010761.s009.xlsx-Epi_GEMs-V386
Genes (40): PRXL2A, ASCC3, BRD10, ABCA2, MEPCE, ARL8B, POLR2A, C2orf68, NUSAP1, TOB1, MKNK1, MFSD11, CUL4B, TRMT10C, HES4, LYPD3, TXNIP, LY6K, NHERF2, RAB27A, RAP2C, GATAD2B, ATG7, NECTIN2, BRD1, CD160, LOXL1, MEFV, ENDOV, JUP, DAAM1, SEMA3C, TTF1, ARHGAP35, ARMCX4, RAD1, SYNPO, TRMT6, BIRC3, LY75

Column: pcbi.1010761.s009.xlsx-Epi_GEMs-V387
Genes (45): ALG13, HEG1, TIFA, UQCC5, ALDH3A1, EXOC1, RDH11, ZCCHC10, SCO2, ALDH2, PEAR1, GMCL1, TUBB6, JUNB, APOM, SLMAP, CCNT1, WDR54, LTA4H, FUT8, LMNB1, NIPBL, KIFC2, ITGB6, ZNF747, FHIP1B, MRPL38, PHC2, USE1, IFI6, ARHGAP26, NT5C2, TNFRSF12A, NBL1, DMKN, CRYAB, ICAM1, TRMT6, H2BC5, SMCR8, STAT2, SAMD4A, LASP1NB, SLC25A44, CHERP

Column: pcbi.1010761.s009.xlsx-Epi_GEMs-V388
Genes (46): FBXO9, PRKCH, LYPLAL1, SYNPO2, PLAC8, SLK, TBC1D15, TUT7, STK32C, PITX1, KIAA0232, CAPG, ZNF785, DSP, UBASH3B, ATP13A3, KLHDC7B, CBX7, LAPTM4A, PPIC, TIA1, MTUS1, TMOD1, PTGES, ADIRF, SPINK6, FBXO11, STX16, CREBBP, PARP10, RASSF7, ZSCAN5A, ZC3H12A, NFKBIB, ANKRD22, DENND10, PIBF1, MICU2, PHACTR4, MRPL53, LRCOL1, RNF169, TCOF1, CXCL13, TMEM87B, ZNF329

Column: pcbi.1010761.s009.xlsx-Epi_GEMs-V389
Genes (45): ARL8A, XPC, BHLHE40, MSMP, NR3C1, CCNB1, FBXO48, BNIP3, CXADR, ETV3, ZCCHC10, ZNF638, ETNK1, DUS2, WAPL, TNNT1, TOP2B, APP, METTL8, ADNP, MARCKSL1, CCR10, PTGS2, LRIG2, CERT1, KIF2A, AGR2, ETS2, MIDN, VEGFA, ZDHHC21, UXS1, RASSF4, ZNF721, ALG13, MAP3K8, RBMXL1, KLHL12, RHCG, ST3GAL1, RASSF7, ANKS3, ASCC3, TNIP3, P4HA1

Column: pcbi.1010761.s009.xlsx-Epi_GEMs-V390
Genes (43): COG2, GAK, SMIM14, KPNA2, SMIM5, CTDP1, FNDC3A, INTS1, HUWE1, POLR2A, BNIP3, FOXK2, NFAM1, ASRGL1, IGLL5, PAK1, PXN, ABHD3, IER5L, JARID2, ERRFI1, NCOA7, CXADR, MBOAT7, FXYD6, HELZ2, BRCC3, C20orf204, KPNA6, ABCD1, NEXN, ID3, PRKAA1, DMKN, KRT18, TXNIP, SLC71A2, ENO2, FADS3, SPATA33, TIA1, APP, PDLIM5
